Paper: PMC11287756
Source: Rummagene, which extracts columns of genes from supplementary tables. Genes are given as human symbols even where the study used another organism, and not in the table's order.

Column: np4c00338_si_001.pdf-0-Page_NO
Genes (14): RPS13, RPS5, RPS17, RPS23, RPS18, RPS27, RPS24, RPS26, RPS19, RPS15, RPS20, RPS21, RPS25, RPS16
